Source: Rummagene, which extracts columns of genes from supplementary tables. Genes are given as human symbols even where the study used another organism, and not in the table's order.

Genes (363): ACTN4, ADA, ADAM23, ADGRE2, AGER, AGRN, AGRP, ALDH3A1, AMBN, AMN, ANGPT1, ANGPTL2, ANGPTL4, ANXA11, AOC1, ARHGEF12, ARNT, ARTN, ATP5IF1, AXIN1, B4GALT1, BACH1, BANK1, BCL2L11, BCR, BID, BSG, BTN2A1, BTN3A2, C1QA, CASP2, CCL11, CCL13, CCL17, CCL20, CCL21, CCL22, CCL23, CCL24, CCL25, CCL26, CCL28, CCL3, CCL4, CCL7, CCN2, CD160, CD200, CD200R1, CD22, CD244, CD276, CD4, CD40, CD40LG, CD48, CD58, CD6, CD70, CD79B, CD83, CD84, CDON, CDSN, CEACAM21, CEP164, CHRDL1, CKAP4, CLEC4A, CLEC4C, CLEC4D, CLEC4G, CLEC7A, CLIP2, CLSTN2, CNTNAP2, COL9A1, COLEC12, CRELD2, CRHBP, CRIM1, CRKL, CRLF1, CSF1, CSF3, CST7, CTRC, CTSC, CTSO, CXADR, CXCL1, CXCL10, CXCL12, CXCL14, CXCL17, CXCL3, CXCL6, CXCL9, DAG1, DAPP1, DBNL, DECR1, DFFA, DGKZ, DNAJA2, DNER, DNPH1, DPP10, EDAR, EGF, EGLN1, EIF4G1, EIF5A, ENAH, ENPP5, ENPP7, EPCAM, EPHA1, EPO, ERBB3, ESM1, F2R, FABP1, FABP9, FASLG, FCAR, FCRL2, FCRL3, FCRL6, FGF19, FGF2, FGF5, FIS1, FKBP1B, FLT3LG, FOXO1, FST, FSTL3, FXYD5, GAL, GALNT3, GBP2, GLOD4, GMPR, GOPC, GZMA, GZMB, HCLS1, HEXIM1, HGF, HLA-DRA, HLA-E, HPCAL1, HSD11B1, HSPA1A, ICA1, ICAM4, IDS, IFNG, IFNGR1, IFNLR1, IKBKG, IL10, IL10RA, IL10RB, IL11, IL12B, IL12RB1, IL13, IL15, IL15RA, IL16, IL17A, IL17C, IL17D, IL17F, IL17RB, IL18, IL18R1, IL1A, IL1B, IL1R2, IL1RN, IL2, IL20, IL20RA, IL22RA1, IL24, IL2RB, IL32, IL33, IL36R, IL3RA, IL4, IL4R, IL5, IL5RA, IL7, IRAK1, IRAK4, ISM1, ITGA11, ITGA6, ITGB6, ITM2A, JCHAIN, JUN, KLRB1, KLRD1, KRT19, KYNU, LAIR1, LAMA4, LAMP3, LAP3, LAT, LGALS4, LGALS9, LGMN, LHPP, LIFR, LILRB4, LRRN1, LSP1, LTA, LTBR, LTO1, LY6D, LY75, LY9, MANF, MAP2K6, MAPK9, MATN2, MEGF10, MEPE, MERTK, METAP1D, MGLL, MGMT, MILR1, MLN, MMP1, MMP10, MPIG6B, MVK, MYO9B, MZB1, NBN, NCF2, NCK2, NCLN, NCR1, NELL2, NFASC, NFATC1, NFATC3, NME3, NPPC, NRTN, NT5C3A, NTF3, NUB1, NUDC, OMD, OSCAR, OSM, PADI2, PAPPA, PARP1, PCDH1, PDGFB, PDLIM7, PGF, PIK3AP1, PKLR, PLA2G4A, PLAUR, PLXNA4, PNLIPRP2, PNPT1, PON3, PPP1R9B, PRDX3, PRDX5, PREB, PRELP, PRKAB1, PRKCQ, PROK1, PRSS8, PSIP1, PSMG3, PSPN, PTH1R, PTPN6, PTPRM, PTX3, RAB37, RAB6A, RABGAP1L, REG4, RGS8, ROBO1, SAMD9L, SCG3, SCGB1A1, SCGB3A2, SCGN, SCRN1, SELPLG, SERPINB8, SH2D1A, SHMT1, SIGLEC1, SIGLEC10, SIRPB1, SIT1, SKAP2, SLAMF1, SLAMF7, SLC39A5, SMOC2, SMPDL3A, SPINK4, SPINT2, SPON1, SPRY2, SRPK2, STX8, SULT2A1, TANK, TBC1D5, TFF2, TGFA, TGFB1, TIMP3, TLR3, TNFAIP8, TNFRSF11A, TNFRSF11B, TNFRSF13B, TNFRSF13C, TNFRSF14, TNFRSF4, TNFSF10, TNFSF11, TNFSF12, TNFSF13, TPP1, TPSAB1, TPT1, TRAF2, TREM2, TRIM21, TRIM5, VASH1, VEGFA, VEGFD, WAS, WFIKKN2, WNT9A, YTHDF3
Column: 41467_2025_67712_MOESM5_ESM.xlsx-Suppl_Data_4-Supplementary_Data_4_Mean_normalized_protein_expression_NPX_values_for_proteins_measured_by_Olink_assays_stratified_by_T1D_group_status

Genes (727): AARSD1, ABL1, ACAA1, ACP6, ACTN4, ADA, ADAM23, ADAMTS15, ADAMTS8, ADCYAP1R1, ADGRE2, ADGRG1, ADM, AGER, AGR3, AGRN, AGRP, AIF1, AIFM1, AKR1B1, AKT3, ALDH3A1, ALPP, AMBN, AMBP, AMIGO2, AMN, ANGPT1, ANGPT2, ANGPTL2, ANGPTL4, ANGPTL7, ANKRD54, ANXA11, AOC1, APBB1IP, APEX1, AREG, ARG1, ARHGAP1, ARHGAP25, ARHGEF12, ARNT, ARSB, ARTN, ATG4A, ATOX1, ATP5IF1, ATP6AP2, ATP6V1D, AXIN1, B4GALT1, BACH1, BAIAP2, BAMBI, BANK1, BCL2L11, BCR, BGN, BID, BIRC2, BSG, BTC, BTN2A1, BTN3A2, C1QA, C4BPB, CA11, CA12, CA14, CA9, CALB1, CALCOCO1, CAMKK1, CAPG, CASP2, CASP8, CBLN4, CCL11, CCL13, CCL17, CCL20, CCL21, CCL22, CCL23, CCL24, CCL25, CCL26, CCL28, CCL3, CCL4, CCL7, CCL8, CCN1, CCN2, CCN4, CCT5, CD160, CD1C, CD200, CD200R1, CD207, CD22, CD244, CD27, CD276, CD28, CD300E, CD300LF, CD302, CD33, CD38, CD4, CD40, CD40LG, CD48, CD5, CD58, CD6, CD70, CD79B, CD83, CD84, CDC27, CDC37, CDHR2, CDKN1A, CDKN2D, CDNF, CDON, CDSN, CEACAM1, CEACAM21, CEACAM3, CEACAM5, CEP164, CEP20, CEP85, CES2, CES3, CFC1, CHAC2, CHRDL1, CIAPIN1, CKAP4, CLEC4A, CLEC4C, CLEC4D, CLEC4G, CLEC6A, CLEC7A, CLIP2, CLMP, CLSTN2, CNPY4, CNTN2, CNTNAP2, COL9A1, COLEC12, COX5B, CPE, CPVL, CPXM1, CRACR2A, CREG1, CRELD2, CRH, CRHBP, CRIM1, CRISP2, CRKL, CRLF1, CRNN, CSF1, CSF3, CST7, CTRC, CTSC, CTSF, CTSO, CTSV, CXADR, CXCL1, CXCL10, CXCL12, CXCL14, CXCL17, CXCL3, CXCL6, CXCL8, CXCL9, DAB2, DAG1, DAPP1, DBNL, DCBLD2, DCTN1, DCTN2, DCXR, DDAH1, DECR1, DFFA, DGKZ, DKKL1, DLL1, DNAJA2, DNAJB1, DNER, DNPH1, DPEP2, DPP10, DPP6, DPY30, DRG2, DSG3, DSG4, DTX3, EDA2R, EDAR, EGF, EGFL7, EGLN1, EIF4G1, EIF5A, ELOA, ENAH, ENPP5, ENPP7, ENTPD2, EPCAM, EPHA1, EPHA2, EPO, EPS8L2, ERBB2, ERBB3, ERBB4, ERBIN, ERP44, ESM1, F2R, F3, FABP1, FABP9, FAM3B, FASLG, FCAR, FCGR2B, FCRL2, FCRL3, FCRL6, FCRLB, FEN1, FES, FGF19, FGF2, FGF21, FGF23, FGF5, FGFBP1, FGFR2, FIS1, FKBP1B, FLI1, FLT1, FLT3, FLT3LG, FLT4, FMR1, FOLR1, FOLR3, FOXO1, FOXO3, FST, FSTL3, FURIN, FUS, FXN, FXYD5, GAL, GALNT10, GALNT2, GALNT3, GALNT7, GBP2, GCG, GCNT1, GFAP, GFER, GFOD2, GFRA1, GFRA2, GH2, GLOD4, GMPR, GNE, GOPC, GPA33, GPC1, GRPEL1, GSAP, GSTA3, GZMA, GZMB, HAGH, HAO1, HAVCR1, HBEGF, HBQ1, HCLS1, HDGF, HEXIM1, HGF, HGS, HLA-DRA, HLA-E, HMBS, HPCAL1, HPGDS, HS3ST3B1, HS6ST1, HSD11B1, HSPA1A, HSPB6, HTRA2, ICA1, ICAM4, ICOSLG, IDS, IDUA, IFNG, IFNGR1, IFNLR1, IGF1R, IGSF3, IKBKG, IKZF2, IL10, IL10RA, IL10RB, IL11, IL12B, IL12RB1, IL13, IL13RA1, IL15, IL15RA, IL16, IL17A, IL17C, IL17D, IL17F, IL17RB, IL18, IL18R1, IL1A, IL1B, IL1R2, IL1RN, IL2, IL20, IL20RA, IL22RA1, IL24, IL2RB, IL32, IL33, IL36R, IL3RA, IL4, IL4R, IL5, IL5RA, IL6, IL7, INPP1, INPPL1, IQGAP2, IRAK1, IRAK4, ISM1, ITGA11, ITGA6, ITGAV, ITGB1BP1, ITGB5, ITGB6, ITGB7, ITM2A, JCHAIN, JUN, KAZALD1, KDR, KIFBP, KIR2DL3, KIR3DL1, KLK1, KLK10, KLK11, KLK12, KLK13, KLK14, KLK4, KLK6, KLK8, KLRB1, KLRD1, KRT18, KRT19, KYNU, L1CAM, LAG3, LAIR1, LAMA4, LAMP3, LAP3, LAT, LAT2, LEFTY2, LGALS4, LGALS9, LGMN, LHB, LHPP, LIFR, LILRB4, LPCAT2, LRIG1, LRP1, LRRC25, LRRN1, LSM1, LSP1, LTA, LTA4H, LTBP3, LTBR, LTO1, LY6D, LY75, LY9, LYAR, LYN, LYPD3, LYPD8, MAEA, MAGED1, MANF, MANSC1, MAP2K6, MAP3K5, MAPK9, MATN2, MAVS, MDK, MED18, MEGF10, MEPE, MERTK, METAP1D, METAP2, MGLL, MGMT, MIA, MILR1, MLN, MME, MMP1, MMP10, MMP12, MOG, MPI, MPIG6B, MSLN, MSRA, MUC16, MVK, MYO9B, MZB1, MZT1, NAMPT, NBL1, NBN, NCF2, NCK2, NCLN, NCR1, NCS1, NDUFS6, NECTIN4, NELL1, NELL2, NFASC, NFATC1, NFATC3, NFKBIE, NINJ1, NME3, NPPC, NPTN, NPY, NRTN, NT5C3A, NT5E, NTF3, NTF4, NUB1, NUCB2, NUDC, NUDT2, OGFR, OMD, OMG, OPTC, OSCAR, OSM, P4HB, PADI2, PAPPA, PARP1, PCDH1, PDCD1, PDCD1LG2, PDGFB, PDGFC, PDLIM7, PDP1, PFKFB2, PGF, PIK3AP1, PKLR, PLA2G15, PLA2G4A, PLAUR, PLXDC1, PLXNA4, PNLIPRP2, PNPT1, PODXL, PODXL2, POLR2F, PON3, PPM1A, PPME1, PPP1R12A, PPP1R9B, PPY, PQBP1, PRDX3, PRDX5, PRDX6, PREB, PRELP, PRKAB1, PRKCQ, PRKRA, PROK1, PRSS8, PRTG, PSIP1, PSMA1, PSMD9, PSMG3, PSPN, PSRC1, PTH1R, PTPN6, PTPRM, PTX3, PVALB, RAB37, RAB6A, RABEPK, RABGAP1L, RAD23B, RANGAP1, RARRES1, RASSF2, RBP2, RBP5, REG4, RET, RGS8, RIGI, RILP, RNF41, ROBO1, RP2, RRM2, RRM2B, RSPO3, RTBDN, RTN4R, RUVBL1, S100A12, S100A4, SAMD9L, SCAMP3, SCG2, SCG3, SCGB1A1, SCGB3A2, SCGN, SCLY, SCP2, SCRN1, SELPLG, SEMA4C, SEPTIN9, SERPINA9, SERPINB8, SEZ6L, SEZ6L2, SF3B4, SFTPA1, SFTPA2, SH2B3, SH2D1A, SHMT1, SIAE, SIGLEC1, SIGLEC10, SIGLEC6, SIGLEC9, SIRPB1, SIRT2, SIT1, SKAP2, SLAMF1, SLAMF6, SLAMF7, SLAMF8, SLC39A5, SLITRK2, SMAD1, SMAD5, SMOC1, SMOC2, SMPDL3A, SNAP29, SORCS2, SORD, SPARC, SPINK4, SPINK6, SPINT2, SPON1, SPRY2, SRC, SRP14, SRPK2, ST3GAL1, STAT5B, STX16, STX4, STX6, STX8, STXBP3, SUGT1, SULT2A1, TACC3, TACSTD2, TAFA5, TANK, TBC1D23, TBC1D5, TBL1X, TEK, TFF2, TFPI2, TGFA, TGFB1, TGFBR2, TIMP3, TJAP1, TLR3, TMPRSS15, TNF, TNFAIP8, TNFRSF11A, TNFRSF11B, TNFRSF12A, TNFRSF13B, TNFRSF13C, TNFRSF14, TNFRSF19, TNFRSF4, TNFSF10, TNFSF11, TNFSF12, TNFSF13, TP53, TPMT, TPP1, TPSAB1, TPT1, TRAF2, TREM2, TRIAP1, TRIM21, TRIM5, TXNDC15, UBAC1, USO1, UXS1, VASH1, VAT1, VEGFA, VEGFC, VEGFD, VMO1, VNN2, VPS37A, VPS53, VTCN1, VWA1, WAS, WFDC12, WFDC2, WFIKKN2, WIF1, WNT9A, XCL1, XPNPEP2, YES1, YTHDF3, ZBTB16
Column: 41467_2025_67712_MOESM16_ESM.xlsx-Figure_3_4_SupFig1_-_OLINK-Assay

Genes (12): ADA, AXIN1, CLEC4A, CTSC, HLA-DRA, IDS, ITM2A, LAT, MAP2K6, PDLIM7, SPINT2, TIMP3
Column: 41467_2025_67712_MOESM16_ESM.xlsx-SuppFig3c_-_Mean_Diffs-Feature

Paper: PMC12847856
